Source: Rummagene, which extracts columns of genes from supplementary tables. Genes are given as human symbols even where the study used another organism, and not in the table's order.

Genes (6): AKT1 GREB1 NQO1 AKT2 HK1 MAPK1
Column: 41540_2024_Article_404.nxml-Table_1-Gene

Paper: PMC11271576
